Paper: PMC13595497
Gene lists read by software from the paper's tables and supplementary files (Rummagene). Names were converted to human gene symbols, whatever the organism studied; row order is not kept.

Column: v1.xml-TABLE_2-Categories
Genes (21): NRAS, SF3B1, KIT, SMC3, U2AF1, KRAS, SRSF2, STAG2, TP53, RUNX1, SMC1A, NPM1, PTPN11, PHF6, ETV6, EZH2, IDH2, TET2, DNMT3A, ZRSR2, BCOR

Column: HON-44-e70261-s001.pdf-7-Gene
Genes (6): KLF4, FN1, POU4F1, MECOM, LGALS3, EPHB2
